Paper: PMC3274349
Gene lists read by software from the paper's tables and supplementary files (Rummagene). Names were converted to human gene symbols, whatever the organism studied; row order is not kept.

Column: v1.xml-Table_1-Biological_Adhesion_andCellular_Adhesion
Genes (39): PLEK2, COL4A2, ITGA5, NEFL, LAMB1, SGCB, FXYD5, LPXN, THY1, CKS2, TNFRSF12A, PALM2AKAP2, POSTN, SNCA, INHBA, DCBLD2, SYNPO, BID, HTRA1, BIRC5, AURKA, ACTN1, PDPN, FHL1, CARD10, FHOD3, TGM2, SPON2, MRC2, SPHK1, PDGFRA, TNC, IGFBP7, FLNA, LTBP2, FERMT2, FEZ1, TNS1, COL12A1

Column: v1.xml-Table_1-Unnamed_4
Genes (31): THY1, MCAM, COL5A1, ITGA5, FERMT2, PCDH7, LAMB3, LAMC2, COL27A1, POSTN, THBS1, FN1, COL5A3, LAMB1, SDK2, TGFB1I1, LPXN, TGM2, COL8A1, TNC, LOXL2, SRPX, COL16A1, COL12A1, ACTN1, FXYD5, FEZ1, FLRT2, DCBLD1, TNFRSF12A, ITGA3

Column: v1.xml-Table_1-Unnamed_7
Genes (9): PLOD1, SNAI2, LAMC2, LAMB3, PTHLH, TWIST2, POSTN, GSDME, SPARC
